Paper: PMC4841756
Gene lists read by software from the paper's tables and supplementary files (Rummagene). Names were converted to human gene symbols, whatever the organism studied; row order is not kept.

Column: v1.xml-Table_1-Enzyme
Genes (8): CYP24A1 CYP21A2 CYP11A1 CYP19A1 CYP7A1 CYP11B2 CYP3A4 CYP11B1
